Gene lists read by software from the paper's tables and supplementary files (Rummagene). Names were converted to human gene symbols, whatever the organism studied; row order is not kept.

Genes (2059): A2M, ABCA13, ABCA3, ABCA7, ABCC4, ABCG1, ABHD13, ABHD17C, ABI3, ABI3BP, ACE, ACER3, ACOXL, ACP5, ACSL5, ACTG1, ACTMAP, ACVRL1, ADA2, ADAM15, ADAM17, ADAM19, ADAM8, ADAM9, ADAMTS12, ADAMTS2, ADAMTS8, ADAMTSL2, ADAMTSL3, ADAMTSL4, ADAP2, ADAT2, ADCY4, ADCY7, ADGB, ADGRD1, ADGRE2, ADGRE5, ADGRF5, ADGRG6, ADGRL2, ADIPOR1, ADPGK, ADPRH, ADRA1A, ADRB1, ADRB2, AFAP1L1, AFDN, AGER, AGFG1, AGO2, AGO4, AGR3, AGRN, AGTPBP1, AGTRAP, AHR, AIF1, AKAP13, AKNA, AKT1, ALCAM, ALDH3B1, ALG2, ALKAL2, ALOX15B, ALOX5, ALOX5AP, ALPG, ALPK1, ALPL, ALPP, ALS2CL, AMIGO3, ANGPT1, ANKDD1B, ANKLE2, ANKRD29, ANKRD44, ANKRD66, ANKUB1, ANO2, ANO6, ANXA2R, ANXA3, ANXA4, ANXA5, AOAH, AOC3, APH1A, APLP2, APOBR, APOL1, APOL2, APOL3, APOL6, AQP1, AQP10, ARAP1, ARAP3, AREG, ARF1, ARF4, ARGLU1, ARHGAP18, ARHGAP25, ARHGAP27, ARHGAP29, ARHGAP30, ARHGAP31, ARHGAP42, ARHGAP45, ARHGDIA, ARHGEF1, ARHGEF10, ARHGEF12, ARHGEF15, ARHGEF2, ARHGEF26, ARHGEF3, ARHGEF38, ARID3B, ARID5A, ARL13B, ARL5B, ARMC7, ARMH1, ARNT, ARPC1B, ARPC2, ARPC3, ARPC5, ARRB1, ARRB2, ARRDC1, ARRDC2, ARRDC3, ARSI, ARSJ, ASAH1, ASAP1, ASXL1, ATF3, ATF6, ATG16L2, ATOSB, ATP11A, ATP13A3, ATP13A4, ATP1B3, ATP2C2, ATP6V0E1, ATXN7, AXIN2, AZU1, B2M, B3GNT5, B3GNT7, B3GNT8, B4GALT1, B4GALT3, B4GALT5, BACH1, BACH2, BATF2, BATF3, BAX, BAZ1A, BAZ2A, BBC3, BCAT1, BCL2A1, BCL2L1, BCL3, BCL6B, BFAR, BIN2, BIRC3, BLVRA, BLVRB, BMP2, BMP5, BMP6, BMPER, BMPR2, BNIP2, BPIFA1, BPIFB1, BRI3, BTBD19, BTG3, BTN2A1, BTN2A2, BTN3A1, BTN3A2, BTN3A3, BTNL9, C10orf67, C10orf95, C11orf16, C11orf21, C16orf89, C1QA, C1QB, C1QC, C1QTNF5, C1orf116, C1orf162, C1orf87, C2, C20orf202, C21orf58, C22orf15, C3AR1, C4BPA, C5AR1, C5AR2, C6orf118, C7orf57, C9orf72, CA4, CABP4, CABP5, CACNA1D, CACNA2D2, CACUL1, CALCRL, CAPG, CAPN2, CAPN8, CAPS, CAPSL, CAPZA1, CARD16, CARD19, CARD6, CARD8, CARD9, CARHSP1, CARMIL1, CASKIN2, CASP1, CASP10, CASP2, CASP4, CASP7, CASP8, CASS4, CATIP, CAV1, CAV2, CAVIN2, CC2D1B, CCBE1, CCDC102B, CCDC17, CCDC170, CCDC190, CCDC68, CCDC71L, CCDC78, CCDC88C, CCL13, CCL17, CCL2, CCL20, CCL21, CCL7, CCN1, CCND3, CCNJ, CCNK, CCNL1, CCR1, CCR2, CCR4, CCR5, CCRL2, CD101, CD14, CD163, CD164L2, CD1B, CD1E, CD2, CD247, CD274, CD300C, CD300E, CD300LF, CD302, CD33, CD37, CD3D, CD3G, CD4, CD40, CD46, CD47, CD5, CD52, CD53, CD55, CD58, CD59, CD6, CD63, CD68, CD69, CD7, CD74, CD82, CD83, CD84, CD86, CD93, CD96, CDC14A, CDC20B, CDC25B, CDC37, CDC42SE1, CDH11, CDH26, CDH5, CDHR3, CDHR4, CDK11A, CDK2, CEACAM21, CEACAM6, CEBPB, CELF2, CELSR1, CEMIP2, CENATAC, CEP70, CERKL, CERS2, CES1, CFAP100, CFAP144, CFAP157, CFAP161, CFAP221, CFAP45, CFAP52, CFAP54, CFAP65, CFAP73, CFAP74, CFLAR, CGAS, CGN, CH25H, CHD1, CHD2, CHFR, CHI3L2, CHIT1, CHKB, CHP1, CHST11, CHST9, CHSY1, CIBAR2, CIITA, CIMAP1B, CIMAP3, CIMIP1, CISH, CKLF, CLDN18, CLDN24, CLDN5, CLEC10A, CLEC12A, CLEC14A, CLEC19A, CLEC1A, CLEC1B, CLEC2B, CLEC3B, CLEC4A, CLEC4M, CLEC5A, CLEC6A, CLEC7A, CLIC1, CLIC5, CLN3, CLN8, CLPTM1L, CLXN, CMKLR1, CMPK2, CMTM3, CMTM6, CMTM7, CMTM8, CNIH4, CNN2, CNN3, CNOT6L, CNOT8, CNPY3, CNTROB, COL4A1, COL4A2, COL4A3, COL6A5, COL6A6, COLEC12, COLGALT1, CORO7, COX4I2, CPA3, CPAMD8, CPD, CPNE2, CPNE8, CRB3, CREBRF, CREG1, CRISPLD2, CRLF3, CRLS1, CROCC2, CRTAC1, CRTC2, CRY1, CRYBA1, CSF2, CSF2RB, CSF3, CSGALNACT2, CSNK1E, CSRNP1, CST5, CTDSP2, CTLA4, CTNNA1, CTNND1, CTSC, CTSD, CTSH, CTSL, CTSO, CTSS, CTSZ, CTTNBP2NL, CX3CL1, CXCL1, CXCL10, CXCL16, CXCL17, CXCL2, CXCL3, CXCL8, CXCL9, CXCR4, CXCR6, CYB5A, CYBA, CYP20A1, CYP27A1, CYP2A13, CYP2F1, CYP4B1, CYTH1, CYTH4, CYTIP, DAB2, DAGLB, DAPK1, DAPK2, DAZAP2, DBNL, DCBLD1, DCDC2B, DCP2, DCSTAMP, DCUN1D3, DDX5, DDX60, DDX60L, DENND1C, DENND2D, DENND3, DENND4B, DENND4C, DEPP1, DERL1, DESI2, DEXI, DGKH, DHX58, DIAPH1, DISP1, DKK2, DLC1, DLEC1, DLL4, DMXL2, DNAAF1, DNAH1, DNAH10, DNAH11, DNAH12, DNAH2, DNAH3, DNAH5, DNAH9, DNAI1, DNAI2, DNAJB11, DNAJB13, DNAJC1, DNAJC3, DNASE2, DNASE2B, DNM2, DOCK2, DOCK4, DOCK6, DOCK8, DOCK9, DOK1, DOK2, DOT1L, DPEP2, DPP9, DPRX, DPY19L1, DPYD, DRAM1, DRC12, DRC3, DTHD1, DTX3L, DTX4, DUOX1, DUOXA1, DUSP1, DUSP18, DUSP6, DUSP7, DYNLT1, DYNLT4, DYTN, DZIP1L, E2F4, EBLN2, ECE1, ECHDC1, ECSCR, ECT2L, EDEM1, EDEM2, EDEM3, EDN1, EDNRA, EDNRB, EFCC1, EFNA1, EFNB2, EGFL7, EGLN2, EIF4A1, ELAPOR2, ELF1, ELF3, ELK4, ELL, ELOA, EMCN, EMILIN1, EMILIN2, EML3, EML4, EMP2, EMP3, ENG, ENTPD4, EOGT, EPAS1, EPB41L4A, EPB41L5, EPG5, EPHB4, EPSTI1, ERAP1, ERAP2, EREG, ERG, ERGIC1, ERI1, ERICH1, ERN1, ERP44, ERVFRD-1, ERVMER34-1, ESAM, ESM1, ESYT3, ETS1, ETS2, ETV7, EVA1A, EVA1C, EXOC3L1, EXOC6, EXT1, EZR, F11R, F2R, F2RL3, FAM111A, FAM151B, FAM162B, FAM167B, FAM174B, FAM177A1, FAM193B, FAM20A, FAM216B, FAM91A1, FARP1, FAS, FASLG, FAT4, FBN3, FBP1, FBXW2, FCER1G, FCGR2A, FCGR3A, FCGRT, FCHO2, FCN3, FCRL6, FDPS, FERMT3, FES, FGD2, FGD5, FGD6, FGF7, FGFR4, FGR, FHDC1, FHOD1, FKBP11, FKBP15, FKBP1A, FLI1, FLRT3, FLT4, FLVCR2, FMN1, FMNL1, FMNL3, FMO2, FNDC3B, FNIP2, FOLR1, FOXA2, FOXF1, FOXJ1, FPGS, FPR3, FRMD4B, FSTL3, FTL, FUCA2, FURIN, FUT1, FXYD5, FYB1, FYRD1, FZD4, FZD5, GAA, GABPB1, GABRR2, GADD45B, GAK, GALC, GALK1, GALNS, GALNT18, GALNT5, GANC, GAPVD1, GARRE1, GATA2, GATAD2A, GATAD2B, GBGT1, GBP1, GBP2, GBP3, GBP4, GBP5, GCH1, GCHFR, GCNT2, GDAP2, GDF5, GFI1, GFI1B, GGA2, GGA3, GGCX, GGT1, GGTLC1, GIMAP1, GIMAP2, GIMAP4, GIMAP5, GIMAP6, GIMAP7, GIMAP8, GLB1, GLIPR2, GLIS2, GMFG, GMIP, GMPPB, GNA13, GNA14, GNAI2, GNB2, GNG11, GNG5, GNGT2, GOLT1B, GP1BA, GP5, GP6, GP9, GPCPD1, GPR146, GPR153, GPR171, GPR183, GPR25, GPR39, GPR4, GPR65, GPR68, GPRC5A, GPRIN2, GPRIN3, GPX1, GPX3, GRAMD1A, GRAMD2A, GRAP, GRAP2, GRAPL, GRIN3B, GRINA, GRK5, GRN, GRPEL2, GSAP, GSDMD, GSTO1, GTPBP1, GTPBP2, GUCY1A2, GUSB, GXYLT1, GYPC, GZMA, H2AC20, H2BC18, H3-3A, H3C4, HACD4, HASPIN, HAUS4, HAVCR2, HBEGF, HCLS1, HCST, HDAC7, HECA, HECW2, HEG1, HELB, HELZ, HELZ2, HERPUD1, HEXA, HEXB, HGF, HHIP, HIF1A, HIGD1B, HIP1, HIVEP3, HK3, HLA-A, HLA-B, HLA-C, HLA-DMA, HLA-DMB, HLA-DOA, HLA-DPA1, HLA-DPB1, HLA-DQA1, HLA-DQA2, HLA-DQB1, HLA-DRA, HLA-DRB1, HLA-DRB5, HLA-E, HLA-F, HLA-G, HLX, HM13, HMBOX1, HMCN1, HMGXB3, HMOX1, HNRNPA3, HNRNPF, HNRNPH1, HOATZ, HOPX, HOXA4, HOXA5, HOXB4, HOXB5, HPCAL1, HPGD, HPGDS, HSD11B1, HSD17B11, HSD17B7, HSPA12B, HTR3C, HTRA4, HYAL1, HYAL2, HYCC1, HYPK, IBA57, ICAM1, ICAM2, ICAM5, ICOS, ID1, IDO1, IER2, IER3, IER5, IFI16, IFI27, IFI30, IFI35, IFI44, IFITM3, IFNA1, IFNAR2, IFNG, IFNGR1, IFRD1, IFT57, IGFLR1, IGSF10, IKBKB, IKZF1, IL10RA, IL10RB, IL12A, IL12RB1, IL15, IL15RA, IL17RA, IL18BP, IL18R1, IL1B, IL1R1, IL1RAP, IL2, IL27RA, IL32, IL33R, IL4R, IL5RA, IL6, IL6ST, IL7, IL7R, INMT, INPP5D, INPP5K, INPPL1, IRAK2, IRAK3, IRAK4, IRF1, IRF2, IRF3, IRF5, IRF7, IRF9, IRX2, ISG20, ITGA1, ITGA2, ITGA2B, ITGA3, ITGAE, ITGAL, ITGAM, ITGAX, ITGB2, ITGB6, ITK, ITLN2, ITPKC, ITPR3, ITPRIP, ITPRIPL2, ITSN2, IVNS1ABP, JAK1, JAK3, JAML, JCAD, JDP2, KANK3, KAT6A, KBTBD2, KCNA10, KCNA3, KCNE1, KCNE3, KCNJ15, KCNK17, KCNK3, KCNRG, KCNS3, KCTD12, KCTD14, KDM2A, KDM6B, KDR, KIAA0040, KIAA1549, KIFC3, KITLG, KL, KLF13, KLF2, KLF6, KLF7, KLHL6, KLRB1, KLRC1, KLRC4, KLRD1, KLRF1, KLRK1, KMO, KPNA7, KRT18, KRT7, KYNU, LACTB, LAIR1, LAMA2, LAMA3, LAMA5, LAMB1, LAMB3, LAMC2, LAMC3, LAMP1, LAMP3, LAP3, LAPTM5, LARP4B, LASP1, LBH, LCP2, LDB2, LDLR, LDLRAD1, LEPR, LEPROT, LGALS3BP, LGALS8, LGALS9, LGMN, LGSN, LHFPL2, LIF, LIFR, LILRA6, LILRB1, LILRB2, LILRB3, LILRB4, LIMCH1, LIMD1, LIMK2, LIMS1, LIPA, LIPH, LITAF, LLGL2, LMAN2, LMO2, LMO7, LNX2, LPAR2, LPAR6, LPCAT1, LPCAT3, LRATD2, LRCH4, LRCOL1, LRP6, LRRC32, LRRC36, LRRC46, LRRC57, LRRC59, LRRC74B, LRRFIP1, LRRK2, LRRN4, LSM8, LST1, LTA4H, LTBR, LTK, LUM, LURAP1L, LUZP1, LXN, LY6E, LY6G6F, LY96, LYL1, LYN, LYST, M6PR, MACC1, MACF1, MACROD2, MACROH2A1, MAFG, MAFK, MAGI3, MAMDC2, MAML2, MAN2B1, MANBA, MAP2K3, MAP3K11, MAP3K2, MAP3K3, MAP3K6, MAP3K8, MAP4K2, MAPK15, MAPKAPK2, MARCHF1, MARCHF7, MARCO, MARVELD2, MATN3, MBD4, MBIP, MBOAT4, MCEMP1, MCL1, MCOLN1, MCTP2, MDFI, MECOM, MED15, MED24, MEFV, MEGF9, MEIS1, MEST, MFAP3, MFAP4, MFHAS1, MFNG, MFSD1, MFSD2A, MFSD2B, MGAT1, MGAT4A, MICA, MICAL1, MICB, MIDN, MIER2, MIIP, MINDY4, MKNK1, MLKL, MLPH, MLX, MMP19, MMP23B, MMRN1, MOB1A, MOB1B, MOB3C, MOCS1, MOGAT1, MOGS, MOV10, MOXD1, MPDU1, MPIG6B, MPL, MPO, MPPE1, MPZL2, MR1, MRC2, MROH9, MRPL14, MS4A15, MS4A2, MS4A4A, MS4A6A, MS4A7, MS4A8, MSLN, MSMO1, MSR1, MTARC2, MTHFR, MTRR, MUC1, MVP, MXD1, MYCT1, MYD88, MYDGF, MYH9, MYL12B, MYO10, MYO15B, MYO1B, MYO1F, MYO1G, MYO5C, MYO6, MYO9B, N4BP1, N4BP3, NABP1, NADSYN1, NAGA, NAGLU, NAMPT, NAP1L1, NAPSA, NBEAL2, NCF2, NCKAP1L, NCKAP5, NCLN, NCOA3, NCOR2, NCR1, NCSTN, NDNF, NDST1, NDST2, NECAP2, NECTIN2, NEDD4L, NEDD9, NES, NEU1, NFE2L3, NFKB1, NFKB2, NFKBIA, NFKBID, NFKBIZ, NHERF2, NHLRC4, NIBAN2, NINJ2, NKD1, NKD2, NKTR, NKX2-1, NLRC5, NLRP3, NMI, NMUR1, NOD1, NOD2, NOL4L, NOP10, NOSTRIN, NOTCH1, NOTCH4, NOTUM, NOVA2, NPC1, NPC2, NPL, NPNT, NPR3, NR2F1, NRM, NRP1, NRROS, NUCB1, NUFIP2, NUMB, NUP58, OASL, OCLN, ODAD1, ODF2L, OGFR, OLFML1, OLR1, OR52K1, OR52K2, OR6K3, OR6K6, OR6N1, OR6N2, ORMDL1, ORMDL2, OS9, OSBPL8, OSCAR, OSM, OSMR, OSTF1, OTULIN, OTULINL, OVCH1, P2RX4, P2RY1, P3H2, P4HA2, PAG1, PAK4, PALD1, PAPSS2, PAQR5, PARD6B, PARP10, PARP12, PARP14, PARP4, PARP8, PARP9, PARVG, PATL1, PATL2, PBX2, PCDH1, PCDH12, PCDH17, PCSK9, PCTP, PDCD1LG2, PDCL, PDE4C, PDGFB, PDGFRA, PDIA3, PDIA5, PDLIM1, PDLIM2, PDPN, PEAK1, PEAR1, PEBP4, PELI1, PELO, PF4, PGAP6, PGGHG, PGS1, PHACTR2, PHF11, PHF12, PHLDA1, PIEZO1, PIEZO2, PIK3C2A, PIK3C2B, PIK3CG, PIK3IP1, PIK3R5, PILRA, PIM3, PITPNM2, PKD2L1, PKIG, PKN1, PKN3, PKNOX2, PLA1A, PLA2G10, PLA2G4F, PLA2G7, PLAAT4, PLAT, PLAUR, PLCB2, PLEKHA2, PLEKHG1, PLEKHG2, PLEKHG7, PLEKHH2, PLEKHO2, PLK3, PLOD3, PLSCR1, PLSCR3, PLXDC2, PLXNA2, PLXND1, PML, PNKD, PNP, PNPLA6, PNRC2, PODXL, POGK, POLD1, POLG, PON2, PPBP, PPFIBP1, PPIB, PPM1F, PPM1M, PPP1R15A, PPP1R15B, PPP1R18, PPP2R5A, PPP4R1, PPRC1, PPT1, PRAM1, PRDM1, PREX1, PRKAB1, PRKCD, PRKCE, PRKCH, PRKD2, PROSER1, PROSER2, PRR29, PRR5L, PRRC2C, PRTN3, PRXL2C, PSAP, PSMB10, PSMB8, PSMB9, PSME1, PSME2, PSTPIP1, PSTPIP2, PTAFR, PTAR1, PTBP1, PTBP3, PTCRA, PTGER1, PTGER4, PTGIR, PTGS2, PTK7, PTPN1, PTPN12, PTPN2, PTPN21, PTPN22, PTPN6, PTPRB, PTPRC, PTPRE, PTPRG, PTPRJ, PTPRM, PTTG1IP, PUM3, PVR, PXMP4, PXN, PYHIN1, QSOX1, RAB11FIP1, RAB17, RAB1A, RAB20, RAB27A, RAB32, RAB42, RAB43, RAB44, RAB5C, RAB8B, RABGGTB, RALA, RALGAPA2, RALY, RAMP2, RAMP3, RANBP17, RAP1B, RAP2B, RAPGEF1, RAPGEF5, RAPH1, RARA, RASA2, RASAL3, RASGEF1B, RASIP1, RASSF1, RASSF7, RASSF9, RBM15, RBM17, RBMS1, RBMS2, RBPJ, RCOR1, REL, RELA, RELB, RELT, RESF1, RETN, RFLNB, RFTN1, RGCC, RGS13, RGS16, RGS18, RGS3, RHBDF2, RHOA, RHOBTB2, RHOC, RHOF, RHOJ, RICTOR, RIGI, RILPL2, RIN2, RIN3, RIPK2, RIPK3, RIPOR1, RIPPLY3, RIT1, RMC1, RMDN3, RNASE1, RNASE6, RNASEK, RND1, RNF122, RNF135, RNF144B, RNF145, RNF149, RNF166, RNF169, RNF19A, RNF213, RNF217, RNH1, RNPEP, RNPEPL1, ROBO2, ROBO4, ROS1, RP1, RPH3AL, RPN1, RPN2, RPS6KA1, RPS6KA2, RRBP1, RSPH4A, RSPO4, RSRP1, RTKN2, RTP4, RUNX1, RXFP1, RYBP, S100A10, S100A4, S100A6, S100Z, S1PR1, S1PR2, SACK1E, SAMD3, SAMD5, SAMD9L, SAMSN1, SAP25, SAR1A, SARS1, SAXO2, SBNO2, SCAMP2, SCARB2, SCARF1, SCARF2, SCGB1A1, SCGB3A1, SCGB3A2, SCML4, SCN7A, SCNN1A, SCNN1G, SCTR, SCYL2, SDC4, SDCBP, SDCCAG8, SDK1, SDR16C5, SEC14L1, SEC14L3, SEC14L4, SEC14L6, SEC16A, SEC23B, SEC61A1, SEC61B, SEL1L3, SELENOF, SELENOP, SELENOS, SELP, SEMA3F, SEMA6A, SERP1, SERPINB1, SERPINB6, SERPINB9, SERPING1, SERPINH1, SERTAD1, SETD5, SFTA2, SFTPA1, SFTPA2, SFTPB, SFTPC, SFTPD, SGK1, SGMS1, SGMS2, SGSH, SH2B3, SH2D2A, SH2D3A, SH2D3C, SH2D4A, SH2D4B, SH3BGRL3, SH3BP2, SH3BP5, SH3D19, SH3PXD2B, SH3TC1, SHB, SHE, SHISA5, SIGIRR, SIGLEC1, SIGLEC10, SIGLEC14, SIGLEC6, SIGLEC7, SIGLEC9, SIPA1, SIPA1L2, SIRPB2, SKAP2, SKIL, SLA, SLA2, SLAMF8, SLC10A7, SLC11A1, SLC11A2, SLC12A4, SLC12A6, SLC15A2, SLC15A3, SLC16A4, SLC16A5, SLC16A6, SLC19A1, SLC20A1, SLC22A15, SLC22A31, SLC25A16, SLC25A24, SLC26A11, SLC26A9, SLC27A3, SLC2A6, SLC2A9, SLC30A7, SLC31A1, SLC34A2, SLC35A1, SLC35D4, SLC38A12, SLC38A2, SLC39A1, SLC39A13, SLC39A7, SLC39A8, SLC43A2, SLC43A3, SLC44A2, SLC46A2, SLC49A3, SLC4A2, SLC50A1, SLC5A4, SLC68A1, SLC6A4, SLC6A6, SLC71A1, SLC71A2, SLC75A1, SLC7A7, SLCO2A1, SLCO2B1, SLCO3A1, SLCO4A1, SLCO4C1, SLFN11, SLFN12, SLFN12L, SLFN13, SLFN14, SLFN5, SLIT2, SLIT3, SLK, SMAD6, SMC5, SMCHD1, SMIM34, SMPD1, SMPDL3B, SMURF1, SMURF2, SNAI1, SNAP23, SNRK, SNTN, SNX2, SNX20, SNX25, SNX30, SOCS1, SOCS2, SOCS3, SOCS4, SOSTDC1, SOX13, SOX18, SOX4, SOX7, SP100, SP110, SP140L, SPATA13, SPCS3, SPG11, SPHK1, SPI1, SPIDR, SPINK14, SPN, SPNS1, SPNS2, SPOCD1, SPON2, SPRED2, SPRING1, SPRY4, SPSB2, SPTBN1, SPTSSA, SRGAP1, SRGN, SRPRA, SRSF4, SSH1, SSH2, SSR2, SSTR1, ST6GALNAC3, ST6GALNAC4, ST7, ST8SIA4, ST8SIA6, STAB1, STAC, STARD3, STARD3NL, STARD4, STAT2, STAT3, STAT4, STAT6, STEAP2, STIM2, STIMATE, STING1, STK10, STK17A, STK17B, STK4, STMND1, STN1, STOM, STOML3, STX10, STX11, STX12, STX2, STX3, STX4, STXBP2, STXBP4, STXBP6, SULT1A1, SULT1A2, SULT1C4, SUMF2, SUMO4, SURF4, SUSD1, SUSD2, SUSD6, SYCP2L, SYNGR2, SYS1, SYT15, SYTL3, TAF1D, TAGAP, TAGLN2, TAL1, TAMALIN, TANC1, TANC2, TANK, TAOK2, TAP1, TAP2, TAPBP, TBC1D15, TBC1D2, TBC1D20, TBC1D2B, TBCEL, TBK1, TBX2, TBX21, TBX3, TBX4, TBX5, TBXAS1, TCAF2, TCF21, TCF4, TCIM, TCIRG1, TCN2, TEAD2, TEAD4, TECPR1, TEK, TEKT1, TEP1, TET2, TFEC, TFPI, TFRC, TGFB1, TGFBR2, TGIF1, TGM2, TGOLN2, THBD, THBS1, THEMIS, THEMIS2, THOC6, THSD1, TICAM1, TIE1, TIGIT, TIMP3, TINF2, TJP2, TKT, TLDC2, TLNRD1, TLR2, TLR3, TLR4, TM4SF1, TM4SF19, TM6SF1, TM9SF1, TMBIM1, TMBIM4, TMC5, TMC6, TMC8, TMED5, TMED9, TMEM100, TMEM106A, TMEM108, TMEM119, TMEM125, TMEM138, TMEM139, TMEM140, TMEM150A, TMEM150B, TMEM165, TMEM167A, TMEM179B, TMEM184B, TMEM190, TMEM200A, TMEM204, TMEM212, TMEM243, TMEM255B, TMEM273, TMEM35B, TMEM39A, TMEM41B, TMEM44, TMEM51, TMEM63B, TMEM74B, TMEM87A, TMEM87B, TMOD3, TMPPE, TMSB10, TMX3, TNFAIP1, TNFAIP2, TNFAIP3, TNFRSF10A, TNFRSF10B, TNFRSF10D, TNFRSF12A, TNFRSF14, TNFRSF1A, TNFRSF1B, TNFRSF4, TNFRSF6B, TNFSF10, TNFSF13, TNFSF13B, TNFSF15, TNFSF8, TNIP1, TNIP2, TNIP3, TNXB, TOP1, TOR1AIP2, TOR4A, TOX2, TP53INP1, TPK1, TPM4, TPP1, TPSAB1, TPSD1, TPST2, TRABD, TRAF6, TRAFD1, TRAM1, TRAT1, TREM1, TREM2, TREML4, TRIB1, TRIM14, TRIM21, TRIM22, TRIM25, TRIM27, TRIM38, TRIM5, TRIM56, TRPC4, TRPC4AP, TRPC6, TRPV2, TSPAN12, TSPAN13, TSPAN14, TSPAN19, TSPAN3, TSPAN32, TSPAN4, TTC13, TTC17, TTC28, TTC7A, TUBB1, TXK, TXNDC11, TYK2, TYMP, TYROBP, UAP1L1, UBA6, UBA7, UBALD2, UBAP2L, UBASH3A, UBE2D3, UBE2L6, UBTD1, UBXN11, UCP2, UGCG, ULBP2, UNC13B, UNC13D, UNC93B1, UPK3B, UPP1, USF1, USHBP1, USP15, USP4, UVSSA, UXS1, VAMP5, VAMP8, VAV1, VAV2, VEGFC, VENTX, VEPH1, VGLL3, VIPR1, VMO1, VMP1, VPS37B, VSIG10, VTI1A, VWA3A, VWF, WARS1, WDFY1, WDR26, WDR38, WDR49, WDR55, WDR81, WDR91, WHAMM, WIF1, WNT2, WNT2B, WNT3A, WNT7A, WSB1, WWC1, WWC2, XAF1, XRN2, YES1, YOD1, ZAP70, ZBP1, ZBTB17, ZBTB34, ZBTB42, ZC3H12A, ZC3H7A, ZC3HAV1, ZCCHC2, ZDHHC16, ZDHHC7, ZFC3H1, ZFP36, ZFP36L2, ZFYVE26, ZMYND15, ZNF121, ZNF207, ZNF217, ZNF267, ZNF331, ZNF385B, ZNF394, ZNF440, ZNF467, ZNF548, ZNF562, ZNF597, ZNF608, ZNF655, ZNF697, ZNF700, ZNF710, ZNF792, ZNF799, ZNF80, ZNF800, ZNF831, ZNF841, ZNFX1, ZSWIM4, ZSWIM6, ZUP1, ZYX
Column: 41467_2020_20087_MOESM11_ESM.xlsx-Supplementary_Data_8B-FinucaneSEG_Lung
Caption: S-LDSC. We determined that the non-coding annotations retained the bulk of the overall signals (**8**)  Supplementary Dataset 8

Paper: PMC7721881 (part 34 of 81)
